Paper: PMC2936279
Source: Rummagene, which extracts columns of genes from supplementary tables. Genes are given as human symbols even where the study used another organism, and not in the table's order.

Column: 1477-5751-9-7.nxml--Hsa21_encoded_Protein
Caption: We aimed to generate novel human-specific antibodies raised against proteins encoded on Hsa2**1**  List of Hsa21 genes present in the Tc1 mouse that are expressed in adult brainHSPA13/STCHNRIP1USP25NCAM2MRPL39JAM2GABPAADAMTS5ADAMTS1USP16CCT8/CCTQBACH1GRIK1TIAM1SOD1CBR1CBR3DOPEY2/C21orf5MORC3SIM2DSCR3/DCRADYRK1AKCNJ6/GIRK2ETS2PSMG1/DSCR2B3GALT5PCP4/PEP-19DSCAMBACE2UMODL1ABCG1WDR4PKNOX1/PREP1CBSU2AF1CSTBNNP1/RRPIBAGPAT3TRAPPC1/TMEM1PWP2/PWP2HPFKLTRPM2PTTG1IPADARB1/RED1FTCDLSSS100BetaPRMT2
Genes (35): ABCG1 ADAMTS1 ADAMTS5 AGPAT3 B3GALT5 BACE2 BACH1 CBR1 CBR3 CBS CSTB DSCAM DYRK1A ETS2 FTCD GABPA GRIK1 JAM2 LSS MORC3 MRPL39 NCAM2 NRIP1 PFKL PRMT2 PTTG1IP SIM2 SOD1 TIAM1 TRPM2 U2AF1 UMODL1 USP16 USP25 WDR4
